Paper: PMC4882695
Source: Rummagene, which extracts columns of genes from supplementary tables. Genes are given as human symbols even where the study used another organism, and not in the table's order.

Column: nutrients-08-00282-s001.docx-0-Oligonucleotides_Gene
Caption: Click here for additional data file
Genes (6): ANGPTL4, CFD, FNDC5, PFKFB4, PFKP, SERPINE1

Column: nutrients-08-00282-s001.docx-1-Gene
Caption: Click here for additional data file
Genes (6): ANGPTL4, CFD, ENO2, FNDC5, PFKFB4, PFKP
